Paper: PMC10582758
Source: Rummagene, which extracts columns of genes from supplementary tables. Genes are given as human symbols even where the study used another organism, and not in the table's order.

Column: main.nxml--Gene_s_or_gene_s_adjacent_to
Genes (11): ANGPT1, ANTXR1, BHLHE40, CNTN2, CSNK1G2, FAT3, GLT6D1, MYH13, NPY, PLEC, SIGLEC5
